Gene lists read by software from the paper's tables and supplementary files (Rummagene). Names were converted to human gene symbols, whatever the organism studied; row order is not kept.

Genes (16): ARID2, BPNT2, CAND1, PTPRB, RAB21, ADAMTS20, DTNA, RPL18A, TMEM117, PENK, MCM4, TMEM168, LSMEM1, PRICKLE1, GGH, PPDPFL
Column: srep08748-s1.pdf-106-TRAPPC8
Caption: Supplementary InformationSupplementary information file

Genes (12): ADHFE1, MATN2, DESI1, CSPP1, RNF151, CDK17, DECR1, DPY19L4, NUP205, XPNPEP3, SNU13, NDUFAF6
Column: srep08748-s1.pdf-107-TMCC3
Caption: Supplementary InformationSupplementary information file

Genes (20): KDM7A, HIPK2, ANKRD54, WASHC3, CKAP4, UTP23, ABRA, LRP12, PARP12, RTCB, ATP6V1C1, WASHC5, TRIB1, RNF19A, PTP4A3, HMGXB4, CYRIB, GPR20, GNPTAB, NUAK1
Column: srep08748-s1.pdf-108-POLR2K
Caption: Supplementary InformationSupplementary information file

Genes (17): INTS13, PARVB, TSPAN9, FBXO40, ABCC9, TMTC1, TULP3, NINJ2, YARS2, LPCAT3, FAM162A, NECAP1, CYB5R3, MAN1A2, SYT10, SULT4A1, KIAA0930
Column: srep08748-s1.pdf-109-AGK
Caption: Supplementary InformationSupplementary information file

Genes (25): TIPRL, IGSF11, ATP5PF, C3orf38, GBE1, STYK1, RWDD2B, TOMM70, ABI3BP, NECTIN3, HHLA2, CLSTN3, BACH1, NME7, DCAF6, CMSS1, B4GALT3, FILIP1L, GDAP2, DPT, CHODL, RPL24, BLZF1, MAP3K7CL, PROS1
Column: srep08748-s1.pdf-110-Unnamed_0
Caption: Supplementary InformationSupplementary information file

Genes (19): TAB3, MAP3K15, APOO, PKNOX1, SMPX, DIPK2B, RPS6KA3, BCLAF3, VPS26C, AGPAT3, ATP10A, CLCN4, INPP4A, DHRSX, PRDX4, PPP2R3B, UBE3A, ASMTL, ASB11
Column: srep08748-s1.pdf-111-Unnamed_0
Caption: Supplementary InformationSupplementary information file

Genes (21): CLYBL, COMMD6, NAXD, TXNDC9, TUBGCP3, ITGBL1, KLF5, SLC25A30, DOCK9, CNOT11, UXS1, TM9SF2, METTL21C, CLN5, RUBCNL, FHL2, POGLUT2, RNF149, VWA8, SLC67A2, GPR180
Column: srep08748-s1.pdf-112-MITD1
Caption: Supplementary InformationSupplementary information file

Genes (22): RAB30, CUL5, PROSER1, POMP, ME3, COG6, CTSC, B3GLCT, SGCG, AQP11, MTMR6, CCDC90B, SESN3, MICU2, LHFPL6, DCUN1D5, PCF11, LRRC32, NARS2, MIPEP, POGLUT3, ANKRD49
Column: srep08748-s1.pdf-113-Unnamed_0
Caption: Supplementary InformationSupplementary information file

Genes (20): TCEANC, CDC42EP3, DGAT2, PRSS23, STIM1, PDP2, FAM43A, FEM1A, UTS2R, CHAMP1, TMEM119, KLHL34, LRRC30, FLRT2, ZHX2, THBD, A4GALT, HSPB3, PPP1R3C, IRF2BP2
Column: srep08748-s1.pdf-114-RNF121
Caption: Supplementary InformationSupplementary information file

Genes (18): SLC31A1, NARF, GALK1, UTP18, UNK, TOM1L1, ANAPC2, UBE2O, SAP30BP, MFSD11, QTGAL, CMA1, PRPSAP1, FKBP15, ZNF618, DPH7, NOTUM, FOXK2
Column: srep08748-s1.pdf-116-ELAC2
Caption: Supplementary InformationSupplementary information file

Genes (15): DPH7, CYBC1, CMA1, SAP30BP, OGFOD3, UBE2O, ANAPC2, MFSD11, SLC31A1, MXRA7, ZNF618, NARF, UNK, FKBP15, GALK1
Column: srep08748-s1.pdf-116-ELAC2_1
Caption: Supplementary InformationSupplementary information file

Genes (21): SUZ12, TEX2, BTBD2, AP3D1, COQ4, ERN1, SMURF2, SLC25A25, COIL, SLC27A4, PTGES2, MKNK2, MLLT1, C17orf75, CERCAM, ST6GALNAC6, DOT1L, SCAMP4, ABHD17A, GLE1, PCTP
Column: srep08748-s1.pdf-117-Unnamed_0
Caption: Supplementary InformationSupplementary information file

Genes (21): MOB3A, C17orf75, SLC27A4, SUZ12, PCTP, SMURF2, UTP18, ERN1, SCAMP4, AP3D1, CERCAM, BTBD2, DOT1L, TRIM25, C17orf58, COQ4, MKNK2, SLC25A2, MEGF9, MLLT1, TEX2
Column: srep08748-s1.pdf-117-NOTUM
Caption: Supplementary InformationSupplementary information file

Genes (25): BAIAP2, TBC1D16, ABCA5, NPLOC4, ATP5MF, SLC38A10, ZDHHC12, USP20, SEMA6B, RPTOR, MIER2, PLIN3, UBXN6, SLC16A6, TMEM259, ZER1, FGF22, WIPI1, MIGA2, MAP2K6, POLRMT, TOR1B, CRAT, LRRC8A, CDC42EP4
Column: srep08748-s1.pdf-118-Unnamed_0
Caption: Supplementary InformationSupplementary information file

Genes (22): PTGES2, MIGA2, SLC16A6, POLRMT, GLE1, ZDHHC1, MIER2, WIPI1, ATP5MF, MAP2K6, KYAT1, NPLOC4, SLC10A4, SEMA6B, LRRC8A, ABCA5, LMTK1, ZER1, SLC38A1, UBXN6, PLIN3, RPTOR
Column: srep08748-s1.pdf-118-Unnamed_1
Caption: Supplementary InformationSupplementary information file

Genes (22): SLC25A42, CPSF7, EPN3, VPS37C, CHAD, ARMC6, PCYT2, PRRC2B, TSC1, SPATA20, AFMID, NUP214, SBNO2, SUGP2, DAGLA, PLPP7, HOMER3, UCK1, SPTB, HGS, FAM78A, DDX31
Column: srep08748-s1.pdf-119-FNBP1
Caption: Supplementary InformationSupplementary information file

Genes (16): PRRC2B, TMEM25, DDX31, NUP214, POLR2E, FAM78A, PCYT2, SLC39A3, SBNO2, DAGLA, SPTB, HGS, TBC1D16, FNBP1, UCK1, USP20
Column: srep08748-s1.pdf-119-CRAT
Caption: Supplementary InformationSupplementary information file

Genes (14): CASKIN2, RXRA, REXO4, CRTC1, RETSAT, SLC25A19, BRD3, MS4A15, RPUSD2, ARRDC2, COMP, AGPAT2, TMEM94, LSM4
Column: srep08748-s1.pdf-120-RALGDS
Caption: Supplementary InformationSupplementary information file

Genes (17): HOMER3, SLC25A4, MS4A15, COMP, TSC1, ARMC6, SPATA20, CHAD, VPS37C, REXO4, CRTC1, SLC25A1, LSM4, RALGDS, EPN3, HID1, SUGP2
Column: srep08748-s1.pdf-120-Unnamed_0
Caption: Supplementary InformationSupplementary information file

Genes (19): SEC16A, NAV2, GPSM1, SLC35E1, CAMSAP1, IPO7, SIN3B, TPM4, ELP4, INPP5E, MICAL2, LGR4, CNTRL, RCN1, QSOX2, PARVA, DPP9, ADM, EPS15L1
Column: srep08748-s1.pdf-121-CPAMD8
Caption: Supplementary InformationSupplementary information file

Genes (23): QSOX2, SEC16A, SLC35E1, RCN1, ELP4, INPP5E, SIN3B, BRD3, AGPAT2, RXRA, PSMD13, RPUSD2, DIPK1B, RETSAT, GPSM1, NAV2, IGHMBP2, LGR4, EPS15L1, TMEM94, SARDH, CASKIN2, CPAMD8
Column: srep08748-s1.pdf-121-Unnamed_0
Caption: Supplementary InformationSupplementary information file

Genes (21): DAB2IP, HPS5, RALGPS1, SLC7A6, TUB, RC3H2, NLRC5, MMP15, STOM, ZBTB43, SLC7A6OS, SCAI, OSBPL5, KCNJ11, GINS3, RANBP10, POLR2C, RSPRY1, PLA2G15, USB1, HERPUD1
Column: srep08748-s1.pdf-122-Unnamed_0
Caption: Supplementary InformationSupplementary information file

Genes (17): USB1, RC3H2, MICAL2, GINS3, MMP15, PARVA, PLA2G15, IRAG1, IPO7, TUB, DPP9, DAB2IP, CNTRL, STOM, MED16, KCNJ11, ADM
Column: srep08748-s1.pdf-122-TPM4
Caption: Supplementary InformationSupplementary information file

Genes (14): AP2A2, MOB2, CRACR2B, PDPR, DTX4, MTSS2, KMT5B, TSPAN4, FCGBP, PRR33, RTN4RL2, PLEKHG4, TIMM10, DUSP8
Column: srep08748-s1.pdf-123-EDC4
Caption: Supplementary InformationSupplementary information file

Genes (14): GOLGA1, EDC4, OSBPL5, RSPRY1, MOB2, POLR2C, RANBP1, MTSS2, ARPC5L, HPS5, ZBTB43, AP2A2, TPPP3, PRR33
Column: srep08748-s1.pdf-123-Unnamed_0
Caption: Supplementary InformationSupplementary information file

Genes (12): PAMR1, MBTPS1, COMMD9, SLC12A4, ZNF423, MYLK3, TRAF6, NFATC3, SIAH1, FBXO3, CYLD, OSGIN1
Column: srep08748-s1.pdf-124-AMFR
Caption: Supplementary InformationSupplementary information file

Genes (20): PAMR1, MBTPS1, TIMM10, COMMD9, AMFR, PDPR, OSGIN1, TRAF6, CAT, DTX4, NFATC3, RTN4RL2, DUS2, TRADD, SLC12A4, FADD, FCGBP, PRR5L, TPCN2, FBXO3
Column: srep08748-s1.pdf-124-Unnamed_0
Caption: Supplementary InformationSupplementary information file

Genes (16): LRP3, MAPKBP1, ATMIN, CIAO2B, PFKFB1, EHD4, GARRE1, MIDEAS, TMEM87A, SS18L2, HOXC10, PCNX1, DLL4, TMEM62, SUSD6, NDUFAF1
Column: srep08748-s1.pdf-125-ATG13
Caption: Supplementary InformationSupplementary information file

Genes (12): ATG13, TENT4B, EXT2, ZNF423, CYLD, CHD9, CREB3L1, MYLK3, LRP3, DLL4, PFKFB1, GARRE1
Column: srep08748-s1.pdf-125-Unnamed_0
Caption: Supplementary InformationSupplementary information file

Genes (17): BAZ1A, TSLIG3B, ARHGAP5, PNN, SEC23A, COQ6, LTBP2, KLHL36, PPP2R3C, SRP54, FBXO33, EMC7, TOMM40L, MTHFSD, LOXL3, ZDHHC7, ALDH6A1
Column: srep08748-s1.pdf-126-Unnamed_0
Caption: Supplementary InformationSupplementary information file

Genes (10): HOXC10, SDR42E1, EHD4, SUSD6, PCNX1, ATMIN, CIAO2B, LOXL3, TMEM62, GALNT16
Column: srep08748-s1.pdf-126-Unnamed_1
Caption: Supplementary InformationSupplementary information file

Genes (24): UTP4, VASH1, SEL1L, GPATCH2L, TTC8, AREL1, TRIP11, ANKRD11, MLH3, IRF2BPL, TXNDC11, DGLUCY, IST1, MRTFB, PHLPP2, LGMN, AHSA1, NEK9, ACSF3, TECPR1, LMTK2, BFAR, STON2, ESRRB
Column: srep08748-s1.pdf-127-GALNS
Caption: Supplementary InformationSupplementary information file

Genes (17): ZDHHC7, EIF2AK4, SRP54, SEC23A, COQ6, BAZ1A, PIEZO1, EMC7, EMC8, ZNF770, MTHFSD, TSLIG3B, FBXO33, PPP2R3A, ALDH6A1, PNN, CDT1
Column: srep08748-s1.pdf-127-AP2S1
Caption: Supplementary InformationSupplementary information file

Genes (22): FAM20C, RCOR1, ANKRD9, HSP90AA1, BTBD7, CHLSN, SNX8, INTS1, ZNF839, ADAP1, WARS1, EVI5L, TNFAIP2, WDR20, ATG2B, DNAAF5, SUN1, SLC25A29, MICALL2, PRKAR1B, GAA, TECPR2
Column: srep08748-s1.pdf-128-Unnamed_0
Caption: Supplementary InformationSupplementary information file

Genes (20): TDP1, BFAR, FCF1, MLH3, IRF2BPL, AHSA1, TMX1, TOMM40, STON2, BATF, ESRRB, LTBP2, POMT2, VASH1, ANKRD1, UTP4, GALNS, NEK9, AREL1, SEL1L
Column: srep08748-s1.pdf-128-Unnamed_1
Caption: Supplementary InformationSupplementary information file

Genes (17): NAA30, SMURF1, MMD2, TTYH3, NR2F6, SLC38A6, FOXK1, BRF1, BTBD6, COA8, PCNX4, GNA12, PPM1A, IVNS1ABP, BUD31, ADSS1, PDAP1
Column: srep08748-s1.pdf-129-MARK3
Caption: Supplementary InformationSupplementary information file

Genes (19): PHLPP2, EVI5L, CHLSN, BTBD7, SUN1, FAM20C, WARS1, GAA, HHIPL1, IST1, LGMN, DNAAF5, TECPR1, INTS1, TECPR2, MICALL2, ATG2B, TRIP11, RCOR1
Column: srep08748-s1.pdf-129-Unnamed_0
Caption: Supplementary InformationSupplementary information file

Genes (22): NID2, FERMT2, VCPKMT, DHRS7B, NT5M, CGRRF1, ATL1, SOS2, SAV1, PRPF39, MAP4K5, MIS18BP1, L2HGDH, KLHL28, MIEF2, SHMT1, SMCR8, ALKBH5, GID4, FRMD6, GNPNAT1, MPRIP
Column: srep08748-s1.pdf-130-SAMD4A
Caption: Supplementary InformationSupplementary information file

Genes (19): SLC38A6, GNA12, BTBD6, COA8, PPM1A, BRF1, MMD2, ADSS1, SNX8, FOXK1, BRAT1, TNFAIP2, TTYH3, MARK3, DHRS7, TRMT5, NR2F6, ZBTB42, SYNE2
Column: srep08748-s1.pdf-130-Unnamed_0
Caption: Supplementary InformationSupplementary information file

Genes (15): MLST8, STARD8, B9D1, HDAC8, PIN4, GFER, YIPF6, ZDHHC9, ZNF638, OPHN1, LAS1L, ARHGAP17, EDA, LMF1, VSIG4
Column: srep08748-s1.pdf-131-Unnamed_0
Caption: Supplementary InformationSupplementary information file

Genes (20): SAMD4A, ALKBH5, ATL1, NAA30, PDAP1, MAP4K5, SOS2, NID2, KLHDC1, FRMD6, BUD31, SAV1, DHRS7B, NT5M, MPRIP, CGRRF1, DLGAP5, VCPKMT, L2HGDH, ATG14
Column: srep08748-s1.pdf-131-SMURF1
Caption: Supplementary InformationSupplementary information file

Genes (15): TIMM8A, HAPSTR1, HMOX2, UBALD1, KCTD5, MARF1, SMG1, INTS15, UNKL, DOCK11, EEF2K, ABAT, FOXO4, MGRN1, POLR3E
Column: srep08748-s1.pdf-132-Unnamed_0
Caption: Supplementary InformationSupplementary information file

Genes (17): LAS1L, OPHN1, MIEF2, DDHD1, SHMT1, LMF1, ZC4H2, SMCR8, B9D1, MARS2, EDA, STARD8, VSIG4, KLHL28, PRPF39, YIPF6, GFER
Column: srep08748-s1.pdf-132-FERMT2
Caption: Supplementary InformationSupplementary information file

Genes (23): RARA, CAPN15, SLC9A6, SEC14L5, MSS51, SPSB3, TPM3, KIRREL1, PRCC, S100A13, MCF2, ETV3, PABIR2, DECR2, ABCA3, MOSPD1, ATP8B2, SMG5, ASH1L, MRPL24, DNAJA3, MCOLN1, RNPS1
Column: srep08748-s1.pdf-133-GPC4
Caption: Supplementary InformationSupplementary information file

Genes (16): KCTD5, FOXO4, TIMM8A, SMG1, POLR3E, PIN4, MLST8, MARF1, ZDHHC9, MOSMO, HDAC8, GGA2, EEF2K, ZNF638, NSMCE1, GLA
Column: srep08748-s1.pdf-133-Unnamed_0
Caption: Supplementary InformationSupplementary information file

Genes (17): DCUN1D3, PAK3, PRUNE1, POGZ, PI4KB, AMMECR1, AMER1, KNOP1, KCTD12, COL4A5, GPRC5B, ABCB7, ROGDI, ATRX, NIT1, ACSL4, CAPN6
Column: srep08748-s1.pdf-134-Unnamed_0
Caption: Supplementary InformationSupplementary information file

Genes (21): KIRREL1, SLC9A6, DECR2, S100A13, MCF2, HMOX2, INTS15, MOSPD1, HAPSTR1, PABIR2, SMG5, DNAJA3, PRCC, MCOLN1, DOCK11, GPC4, UBALD1, ETV3, MSS51, MGRN1, ABAT
Column: srep08748-s1.pdf-134-Unnamed_1
Caption: Supplementary InformationSupplementary information file

Genes (24): TBC1D8B, GASK1B, MTM1, SLC25A43, GPD1, VBP1, ATF1, MAP9, PLRG1, TMEM255A, UPF3B, PPID, SMARCD1, CERS5, DIP2B, GUCY1B1, STEEP1, MTMR1, THOC2, RAPGEF3, FAM199X, CUL4B, RADX, CD99L2
Column: srep08748-s1.pdf-135-COL4A6
Caption: Supplementary InformationSupplementary information file

Genes (19): CAPN15, POF1B, UQCRC2, TPM3, NSDHL, TELO2, SPSB3, ROGDI, GPRC5B, SHC1, SYT11, NAGPA, ABCA3, RNPS1, ASH1L, PI4KB, KNOP1, ATP8B2, SEC14L5
Column: srep08748-s1.pdf-135-Unnamed_0
Caption: Supplementary InformationSupplementary information file

Genes (24): SCLT1, MFSD8, LSM6, OTUD4, GAB1, CCNG2, CBR4, GATB, ARHGAP35, PALLD, HGSNAT, USP38, MMAA, SH3D19, JADE1, SETD7, PRMT9, RNF150, TMEM192, PCDH18, ETNPPL, FAM13A, CNOT6L, SH3RF1
Column: srep08748-s1.pdf-136-RAPGEF2
Caption: Supplementary InformationSupplementary information file

Genes (16): THOC2, PAK3, PRUNE1, COL4A5, VBP1, TMEM25, UPF3B, ABCB7, POGZ, AMER1, ACSL4, COL4A6, CUL4B, ATRX, CAPN6, KCTD12
Column: srep08748-s1.pdf-136-Unnamed_0
Caption: Supplementary InformationSupplementary information file

Genes (20): G3BP2, SOCS7, PPA2, INTS12, CDKN2AIP, ENOPH1, ARHGAP24, RNF41, PAPSS1, ANTXR2, NUDT9, LIN54, ASB5, AFF1, ARHGEF11, BMP2K, SAP30, RASGEF1B, VEGFC, RWDD4
Column: srep08748-s1.pdf-137-Unnamed_0
Caption: Supplementary InformationSupplementary information file

Genes (17): FAM199X, IL1RAPL1, GPD1, CERS5, CD99L2, ATF1, MAP9, LIMA1, STEEP1, GASK1B, PLRG1, MTMR1, TBC1D8B, RADX, SLC25A4, DIP2B, MTM1
Column: srep08748-s1.pdf-137-Unnamed_1
Caption: Supplementary InformationSupplementary information file

Genes (22): LEPROTL1, SCARB2, NDRG3, NCOA6, CCNI, RUFY3, TECRL, SDAD1, PIGU, PHF20, NOA1, GRSF1, NXNL1, CEP250, MFHAS1, GTF2I, ELN, GALNT17, MTMR4, ANKRD17, REST, ATP13A1
Column: srep08748-s1.pdf-138-Unnamed_0
Caption: Supplementary InformationSupplementary information file

Genes (21): USP38, MAML3, PLK4, MMAA, GAB1, JADE1, HPF1, PRMT9, PALLD, GATB, SCLT1, HGSNAT, CBR4, MFSD8, OTUD4, RNF150, FAABTP, CCNG2, SETD7, PCDH18, SH3D19
Column: srep08748-s1.pdf-138-PPID
Caption: Supplementary InformationSupplementary information file

Genes (24): DYNLRB1, PIGT, TOMM34, RALY, PLA2G12A, ACSS2, TSPAN5, GTF2IRD1, NUDT6, ANKFY1, ANKRD50, DERL2, SYNPO2, CYB5D2, SEC24D, MTCL2, MAP1LC3A, UBA6, ITCH, C1QBP, SH2B2, PXMP4, ZZEF1, LARP7
Column: srep08748-s1.pdf-139-AHCY
Caption: Supplementary InformationSupplementary information file

Genes (19): ENOPH1, RNF41, PAQR3, VEGFC, ETNPPL, RWDD4, PAPSS1, INTS12, OCA2, SAP30, NUDT9, ENPP6, G3BP2, BMP2K, AFF1, ANTXR2, LIN54, PPA2, ASB5
Column: srep08748-s1.pdf-139-FAM13A
Caption: Supplementary InformationSupplementary information file

Genes (19): LAMA5, MANBA, BDH2, TRMT10A, PDGFRL, DTX2, KCNB1, PEX12, FAT1, MTG2, TMEM132E, EMCN, LSM14B, JPH2, NCOA3, TMEM120A, CSE1L, CCNDBP1, MDH2
Column: srep08748-s1.pdf-140-Unnamed_0
Caption: Supplementary InformationSupplementary information file

Genes (23): AUTS2, PIGU, CYRIB, ELN, NOA1, PHF20, NDRG3, MFHAS1, GRSF1, NCOA6, GTF2I, MTMR4, CCNI, NXNL1, LEPROT, RUFY3, SCARB2, NUP54, CEP250, RBL1, EIF4H, TECRL, ATP13A1
Column: srep08748-s1.pdf-140-SOCS7
Caption: Supplementary InformationSupplementary information file

Genes (21): USP46, SLAIN2, SLC52A3, PRPF8, ZBTB46, SCARF1, DCUN1D4, TMEM248, OCIAD1, VPS37A, PRPF6, PITPNA, CRCP, TBC1D20, LRRC75A, HM13, SRD5A3, PCMTD2, CHIC2, TPST1, SCFD2
Column: srep08748-s1.pdf-141-Unnamed_0
Caption: Supplementary InformationSupplementary information file

Genes (19): ANKFY1, CYB5D2, AHCY, IFT22, C1QBP, DERL2, NUDT6, SEC24D, ZZEF1, MTCL2, PIGT, ACSS2, PXMP4, ITCH, SYNPO2, UBA6, ANKEF1, LARP7, RALY
Column: srep08748-s1.pdf-141-Unnamed_1
Caption: Supplementary InformationSupplementary information file

Genes (21): SMIM14, CDK5RAP1, SMG6, SNX21, COL5A2, TBC1D1, SUPT6H, ACOT8, KLF3, POLDIP2, PCBP2, OSGEPL1, TMEM33, TM9SF4, PLAGL2, SLC30A9, STIM2, KLHL5, MFSD6, ASXL1, LIAS
Column: srep08748-s1.pdf-142-Unnamed_0
Caption: Supplementary InformationSupplementary information file

Genes (18): PLA2G12A, EMCN, LSM14B, CLRN3, PEX12, MANBA, EPB42, TOMM34, JPH2, BDH2, CSE1L, MDH2, SORBS2, MMP19, TSPAN5, DTX2, SULF2, KCNB1
Column: srep08748-s1.pdf-142-Unnamed_1
Caption: Supplementary InformationSupplementary information file

Genes (20): TFPI, PHF12, SLC12A5, NPEPL1, ZNF217, KANSL1L, B4GALT5, LYAR, NCKAP1, CTSZ, FSTL3, TSHZ2, DUSP19, SOD3, PCIF1, NCOA5, FBXL5, DPM1, RPL23A, DHRS13
Column: srep08748-s1.pdf-143-SEL1L3
Caption: Supplementary InformationSupplementary information file

Genes (12): C2CD2L, PRPF6, CRCP, LRRC75A, PDGFRL, ZBTB46, SRD5A3, PCMTD2, TPST1, VPS37A, OPN5, LAMA5
Column: srep08748-s1.pdf-143-MTG2
Caption: Supplementary InformationSupplementary information file

Genes (22): DRC11, HTRA3, AQP3, ACOX3, ABLIM2, MAN2B2, SPECC1, TXNL1, DOK7, ALPK2, MALT1, IFT54, LIPG, SETBP1, NSRP1, STAB1, NISCH, SH3BP4, C18orf32, CPD, SSH2, WFS1
Column: srep08748-s1.pdf-144-NUFIP2
Caption: Supplementary InformationSupplementary information file

Genes (23): SLC30A9, POLDIP2, TBC1D20, LIAS, SLC52A3, TM9SF4, PIGS, ASXL1, PITPNA, SLAIN2, OCIAD1, HM13, USP46, PRPF8, SMG6, TMEM33, KLHL5, PLAGL2, SCFD2, FRYL, N4BP2, SMIM14, FAABTP
Column: srep08748-s1.pdf-144-CHIC2
Caption: Supplementary InformationSupplementary information file

Genes (20): REEP1, DNAJB5, TRPV2, PFKFB4, CENPV, UBAP1, AKAP10, NPRL2, NXN, FAM219A, NCOR1, NT5DC2, HYAL2, MCM3AP, ULK2, TAX1BP3, MAPKAPK3, TMEFF2, FAM193A, PTCD3
Column: srep08748-s1.pdf-145-Unnamed_0
Caption: Supplementary InformationSupplementary information file

Genes (22): DUSP19, COL5A2, NCKAP1, ANAPC4, PCIF1, ZCCHC4, ADGRA3, SUPT6H, NPEPL1, RPL23A, CTSZ, KLF3, SOD3, SEL1L3, SNX21, PCBP2, NCOA5, SLC12A5, MFSD6, PHF12, NUP35, TBC1D1
Column: srep08748-s1.pdf-145-Unnamed_1
Caption: Supplementary InformationSupplementary information file

Genes (25): RFLNB, RNF123, MPP4, DDRGK1, STRADB, CA9, ADAMTS12, COQ10B, RAI14, RAD54L2, DNAAF9, VMP1, PANK2, EIF2AK3, DHX40, FASTKD5, UBOX5, PAK4, TRAK2, PPM1E, GDPD1, KCTD18, TLCD3A, CREB3, TMEM237
Column: srep08748-s1.pdf-146-Unnamed_0
Caption: Supplementary InformationSupplementary information file

Genes (22): CPD, KANSL1L, AURKA, ZNF217, HELZ2, DRC11, TSHZ2, MAN2B2, ABLIM2, WFS1, ACOX3, FSTL3, MALT1, LYAR, DOK7, TXNL1, NSRP1, B4GALT5, RIPOR3, HTRA3, NUFIP2, DPM1
Column: srep08748-s1.pdf-146-Unnamed_1
Caption: Supplementary InformationSupplementary information file

Genes (22): ANTXR1, NOL8, OSMR, C7, AAK1, ECSCR, BCAS3, RNFT1, TEX264, TMEM267, PPM1D, PARP3, PAIP1, TTC33, EXOC6B, ASPN, ALS2, CCNYL1, NOP58, NNT, PLCXD3, MED13
Column: srep08748-s1.pdf-147-ATRN
Caption: Supplementary InformationSupplementary information file

Genes (18): CENPV, CTNS, STAB1, FAM219A, UBAP1, NISCH, AQP3, ASB1, NCOR1, MCM3AP, SH3BP4, ST8SIA5, NICOL1, TRPV2, FAM193A, NT5DC2, TAX1BP3, DNAJB5
Column: srep08748-s1.pdf-147-Unnamed_0
Caption: Supplementary InformationSupplementary information file

Genes (30): IQSEC1, ABI2, TRIM23, PPARGC1B, CDK7, CCNG1, IDH1, MAT2B, SREK1, ETF1, PPWD1, FAM120A, FBLN2, NUDCD2, NRP2, PIK3R1, CWC27, SLC38A9, IARS1, NBEAL1, DHX29, CDS2, NUP210, PIKFYVE, RAPH1, AKAP1, ARL15, CTNNA1, DIMT1, DYNLL2
Column: srep08748-s1.pdf-148-Unnamed_0
Caption: Supplementary InformationSupplementary information file

Genes (19): PRR11, PANK2, EIF2AK3, RNF123, NXN, TLCD3A, PFKFB4, PTCD3, PPM1E, RFLNB, COQ10B, KRT3, THNSL2, NPRL2, CREB3, IP6K1, ULK2, MANF, AKAP10
Column: srep08748-s1.pdf-148-SHPK
Caption: Supplementary InformationSupplementary information file

Genes (27): ASB14, SLC25A37, NEURL1B, CCDC66, STK10, DMGDH, DCP1A, ENTPD4, FGD3, AP3B1, SH3PXD2B, MRPS27, TMEM97, TENT2, ERGIC1, HEXB, LHFPL2, CLIP2, SERINC5, GRPEL2, STC2, BICD2, NLK, CPEB4, GFM2, WNK2, CERT1
Column: srep08748-s1.pdf-149-Unnamed_0
Caption: Supplementary InformationSupplementary information file

Genes (24): DHX40, GDPD1, RAI14, ALS2, MPP4, DDRGK1, SGMS1, TRAK2, VMP1, CA9, STRADB, UBOX5, ATRN, TEX264, MTMR12, KIZ, FASTKD5, SLC4A11, RAD54L2, DNAJC21, PRADC1, RNFT1, NPR3, MED13
Column: srep08748-s1.pdf-149-Unnamed_1
Caption: Supplementary InformationSupplementary information file

Genes (29): PDE12, ZNF346, LNPK, PSMD11, MED31, ENTREP1, PIMREG, LOXL2, AGPS, AK3, MYO1D, PSMC5, FXN, NCKIPSD, BRD10, SCN4A, CLUH, CD274, UQCRC1, GPR155, SMARCA2, MTX2, TTI2, SMTNL2, MAMDC2, ARF4, RIC1, MNT, DUSP26
Column: srep08748-s1.pdf-150-PGM5
Caption: Supplementary InformationSupplementary information file

Genes (22): ASPN, AAK1, PCDH12, EXOC6B, ECSCR, NNT, NOL8, ANTXR1, TMEM267, BCAS3, TTC33, IARS1, PARP3, CCNYL1, CTNNA1, PLCXD3, ECM2, DHX29, C7, PAIP1, OSMR, ARL15
Column: srep08748-s1.pdf-150-Unnamed_0
Caption: Supplementary InformationSupplementary information file

Genes (22): MRC2, TLK2, DNAJC11, EIF4EBP1, FRMD3, RPN1, SEC61A1, ERRFI1, PLPBP, PER3, QNG1, SLC25A12, KLHL21, GKAP1, RAB11FIP1, NMRK1, EEFSEC, IDNK, RAB7A, SIMC1, DCAF17, KBTBD12
Column: srep08748-s1.pdf-151-Unnamed_0
Caption: Supplementary InformationSupplementary information file

Genes (24): MAT2B, PIK3R1, ABI2, PIKFYVE, IQSEC1, SREK1, IDH1, PPWD1, CDK7, MAP3K1, MSI2, SLC38A9, CCNG1, CWC27, DIMT1, FBLN2, ADRA1B, NBEAL1, AKAP1, ETF1, RAPH1, DYNLL2, FAM120A, NUDCD2
Column: srep08748-s1.pdf-151-CDS2
Caption: Supplementary InformationSupplementary information file

Genes (18): GEMIN5, CHD5, TPRG1L, RNF207, KLHL23, LRRC47, CFAP210, RNF145, C1orf174, METTL5, LARP1, SGCD, KLF15, GOLM1, CCDC51, CCDC47, PPIG, MRPL22
Column: srep08748-s1.pdf-152-UBR3
Caption: Supplementary InformationSupplementary information file

Genes (26): F2RL2, CCDC14, GRPEL2, NLK, AGGF1, WNK2, FGD3, LHFPL2, GFM2, STC2, CLIP2, OCA2, ERGIC1, ACTR8, BICD2, HEXB, CCDC66, NEURL1, STK10, DCP1A, CPEB4, ASB14, DMGDH, SERINC5, AP3B1, UBTD2
Column: srep08748-s1.pdf-152-Unnamed_0
Caption: Supplementary InformationSupplementary information file

Genes (23): SLC25A39, SLC35E2B, MAN2A1, DHX8, CFAP97D1, UBE2Z, S1PR3, MTMR14, DCTN4, FAM117A, TNIP1, ABI3, SRPK3, MMP23B, TM2D2, CAMK1, TMEM52, TADA3, FBXL17, ZNF652, PAM, SPTLC1, ADAMTS19
Column: srep08748-s1.pdf-153-Unnamed_0
Caption: Supplementary InformationSupplementary information file

Genes (25): LOXL2, GTSF1, MTX2, BRD10, PGM5, PDE12, RIC1, LNPK, CD274, SCN4A, AGPS, ARF4, RFX3, PIMREG, FBXO39, PSMD11, UQCRC1, TMEM97, IFT20, CLUH, AK3, RCL1, MYO1D, MED31, MRPS27
Column: srep08748-s1.pdf-153-ENTPD4
Caption: Supplementary InformationSupplementary information file

Genes (24): MYOZ3, KLHDC8B, PIP4K2B, RGMB, PIGG, NDST1, USP19, QRICH1, RNF38, PRKAR2A, SP2, PSMB3, GPAT4, CWC25, AP3M2, PDGFRB, HMGXB3, MLLT6, VWA1, RNF130, CSF1R, TBC1D9B, LNPEP, PLAT
Column: srep08748-s1.pdf-154-Unnamed_0
Caption: Supplementary InformationSupplementary information file

Genes (19): FRMD3, EEFSEC, PSMC5, RAB7A, MRC2, METAP1, MAMDC2, GPR155, RPN1, SMTNL2, PER3, SLC25A1, RCC2, PLPBP, ERRFI1, DNAJC11, ZNF346, DUSP26, IDNK
Column: srep08748-s1.pdf-154-FXN
Caption: Supplementary InformationSupplementary information file

Genes (22): CNOT6, FKTN, ADAMTS2, KANSL3, PSD3, CDK12, PLEKHN1, PLXDC1, UBE2J2, SQSTM1, RAD23B, FBXL20, GFPT2, MAML1, SLC44A1, ERAP1, RPP14, ACOX2, VDAC3, KCTD6, SKIC3, STARD3
Column: srep08748-s1.pdf-155-Unnamed_0
Caption: Supplementary InformationSupplementary information file

Genes (18): SIMC1, C1orf174, KLF15, CCDC47, KLHL21, LRRC47, QNG1, CFAP100, UBR3, NOP16, SEC61A1, RNF145, KBTBD12, PPIG, CCDC17, CHD5, GOLM1, METTL5
Column: srep08748-s1.pdf-155-GKAP1
Caption: Supplementary InformationSupplementary information file

Genes (22): FRMD4B, GMPPA, GXYLT2, ZCCHC9, DDX46, TXNDC15, UBE4B, SSBP2, SPSB1, ZFYVE16, DES, ZNF385C, KBTBD8, SEC24A, EDIL3, KLHL11, TMEM201, ANXA4, PCYOX1, KAT2A, TMF1, SLC25A33
Column: srep08748-s1.pdf-156-GPR157
Caption: Supplementary InformationSupplementary information file

Genes (19): FASTKD1, LARP1, CCDC51, SELENOH, GEMIN5, SLC25A3, TMEM52, GALNT10, KANSL1, MCC, FAM117A, TM2D2, TADA3, SPTLC1, MRPL22, SGCD, SRPK3, S1PR3, MED7
Column: srep08748-s1.pdf-156-TPRG1L
Caption: Supplementary InformationSupplementary information file

Genes (20): CASZ1, HSDL2, SRM, UGCG, SVEP1, MTOR, PEX14, LMCD1, ECPAS, TRNT1, ANGPTL7, EZH1, FBXO42, RETREG2, CRBN, CAAP1, PLEKHM2, TOPORS, PPP4R2, NUDCD3
Column: srep08748-s1.pdf-157-KIF1B
Caption: Supplementary InformationSupplementary information file

Genes (25): LNPEP, PAM, RNF38, CAMK4, NDST1, HMGXB3, PDGFRB, HOXB9, SLC35E2B, ZNF652, PCGF3, UBE2Z, SP2, CSF1R, ABI3, GPAT4, FBXL17, DCTN4, RGMB, TNIP1, MMP23B, MTMR14, MYOZ3, PIGG, MAN2A1
Column: srep08748-s1.pdf-157-DHX8
Caption: Supplementary InformationSupplementary information file

Genes (18): MCCC2, CYP27A1, VAT1, C9orf72, UBR4, PLAA, BDP1, TEK, ATG12, TMCC1, TMBIM1, NBR1, FGD5, PLXND1, TCERG1, CDO1, IFT122, AFF4
Column: srep08748-s1.pdf-158-RUNDC1
Caption: Supplementary InformationSupplementary information file

Genes (29): VWA1, PLXDC1, RNF130, RAD23B, SLC44A1, FKTN, KANSL3, SQSTM1, RPP14, USP19, TBC1D9B, PLAT, MAML1, UBE2J2, VDAC3, MLLT6, PSD3, STARD3, FBXL20, PSMB3, AP3M2, PIP4K2B, CDK12, ACAP3, KCTD6, ACOX2, CWC25, QRICH1, MED1
Column: srep08748-s1.pdf-158-Unnamed_0
Caption: Supplementary InformationSupplementary information file

Genes (22): SNX4, ZBTB5, CLCN6, C1QA, ALDH7A1, SNCAIP, C1QB, IQCB1, NIFK, HEG1, SLC49A4, SEMA5B, PINK1, OSBPL11, PPIC, MFN2, MTHFR, POLR1E, PDIA5, FEM1C, SLC35F5, DCAF10
Column: srep08748-s1.pdf-159-Unnamed_0
Caption: Supplementary InformationSupplementary information file

Genes (19): KBTBD8, TMF1, SLC25A3, ZCCHC9, CNOT6, ZNF385C, KAT2A, SLC35G1, MEGF10, KLHL11, ERAP1, PSMD6, GMPPA, SSBP2, SKIC3, SPSB1, GFPT2, STAMBP, GPR157
Column: srep08748-s1.pdf-159-Unnamed_1
Caption: Supplementary InformationSupplementary information file

Genes (18): ULK1, DDI2, COMT, CHFR, PUS1, PGAM5, MMP17, ANKLE2, ANKRD13A, GPD2, R3HDM1, ARL5A, MARCHF7, MBD5, PRPF40A, SERPIND1, PPCS, UBXN4
Column: srep08748-s1.pdf-160-MGAT5
Caption: Supplementary InformationSupplementary information file

Genes (19): GXYLT2, DFFA, ZFYVE16, MTOR, CASZ1, PCYOX1, NUDCD3, PPP4R2, TMX1, SEC24A, FRMD4B, KIF1B, SRM, DDX46, UBE4B, DES, PEX14, SNX30, ANXA4
Column: srep08748-s1.pdf-160-GHDC
Caption: Supplementary InformationSupplementary information file

Genes (19): PPTC7, C2CD2L, VPS37B, SIK2, VPS11, CNKSR1, MLXIP, HSF1, DHDDS, KCNJ5, PIK3R6, HMBS, ANAPC7, DIABLO, LAPTM5, DCPS, NCOR2, SCARB1, PUS3
Column: srep08748-s1.pdf-161-SLC15A4
Caption: Supplementary InformationSupplementary information file

Genes (19): SVEP1, HSDL2, CRBN, CYP27A1, TRNT1, IFT122, RUNDC1, IFT74, FBXO42, VAT1, C9orf72, UGCG, TEK, TOPORS, NBR1, LMCD1, ECPAS, PLAA, RETREG2
Column: srep08748-s1.pdf-161-EZH1
Caption: Supplementary InformationSupplementary information file

Genes (23): ADAMTS8, STX12, KDM1A, HECTD4, PPP2R3A, LDB3, VPS26B, FICD, GRAMD1B, CLMP, UBASH3B, ADAMTS15, JAM3, SCMH1, TENT5B, CTPS1, SENP1, ZMPSTE24, ISCU, ZBTB44, PRDM10, ST14, WDTC1
Column: srep08748-s1.pdf-162-Unnamed_0
Caption: Supplementary InformationSupplementary information file

Genes (19): ALDH7A1, ATG12, BDP1, TTLL4, TSTD2, AFF4, TCERG1, FGD5, PINK1, PLXND1, CYRIB, UBR4, FEM1C, TMCC1, LARS1, MCCC2, TMBIM1, PGGT1B, XRCC5
Column: srep08748-s1.pdf-162-Unnamed_1
Caption: Supplementary InformationSupplementary information file

Genes (16): MTFR1L, WASF2, FAM149B1, NECTIN1, KCTD10, CADM1, CSGALNACT2, LDLRAP1, TRNAU1AP, BMS1, MAN1C1, DGKD, ZBTB16, YTHDF2, CLIC4, TMEM222
Column: srep08748-s1.pdf-163-ARHGEF12
Caption: Supplementary InformationSupplementary information file

Genes (27): SNCAIP, OSBPL11, ANKRD1, NCKAP5, ZBTB5, CLCN6, SRFBP1, MTHFR, SLC49A4, RALB, C1QB, UBXN4, HEG1, PPIC, PPCS, POLR1E, DCAF10, SEMA5B, MGAT5, C1QA, PDIA5, MFN2, R3HDM1, SNX4, SLC35F5, C1orf50, NIFK
Column: srep08748-s1.pdf-163-Unnamed_0
Caption: Supplementary InformationSupplementary information file

Paper: PMC4348661 (part 2 of 3)
